Paper: PMC11297748
Gene lists read by software from the paper's tables and supplementary files (Rummagene). Names were converted to human gene symbols, whatever the organism studied; row order is not kept.

Column: 12935_2024_3444_MOESM1_ESM.docx-0-Gene
Genes (17): CALCOCO2, COIL, COX11, DYNLL2, GAPDH, GSTCD, KIF3B, MSI2, MTNAP1, NLK, NSF, PPM1D, PREPL, SLC36A4, TRIM37, VEZF1, ZNF24
